Paper: PMC12014902
Source: Rummagene, which extracts columns of genes from supplementary tables. Genes are given as human symbols even where the study used another organism, and not in the table's order.

Column: cmad068.nxml-Table_2-Citation
Genes (7): C2, C3, C4A, C5, C6, C7, C9
